Paper: PMC12770061
Source: Rummagene, which extracts columns of genes from supplementary tables. Genes are given as human symbols even where the study used another organism, and not in the table's order.

Column: 10147_2025_Article_2892.nxml-Table_4-Disorder
Genes (9): AR EPCAM FAP GREM1 LIAS MSH2 MSH6 PMS2 STK11

Column: 10147_2025_Article_2892.nxml-Table_4-mode_of_inheritance
Genes (18): APC ATM AXIN2 BLM BMPR1A CHEK2 FLCN GALNT12 MLH3 MSH3 MUTYH NTHL1 POLD1 POLE PTEN RPS20 SMAD4 TP53
